Source: Rummagene, which extracts columns of genes from supplementary tables. Genes are given as human symbols even where the study used another organism, and not in the table's order.

Genes (6): BAG6, C6orf47, CLIC1, GPANK1, MSH5, PRB3
Column: polymers-14-05504.nxml--Mixtures_ID
Caption: The H2O/Na2O ratio for all the mixtures in this investigation presented within this range (**Table 4**)  Critical molar ratios and W/ASM ratio of the UHPGC mixturesNa2O/SiO2G1G2G3G4G5G6G7G8G9G10

Paper: PMC9786698
